Paper: PMC7245620
Gene lists read by software from the paper's tables and supplementary files (Rummagene). Names were converted to human gene symbols, whatever the organism studied; row order is not kept.

Column: 13567_2020_Article_788.nxml--Target_gene
Caption: manufacturer’s specification (Applied Biosystems). PCR was carried out in a 96-well reaction plate with **1**  Primer sequences used for real-time quantitative PCRβ-actinBAFFBAFF-RCD40CD40LTACIIL-1βIL-4IL-6IL-15IL-17IFN-γ
Genes (9): CD40, CD40LG, IL15, IL17A, IL4, IL6, TNFRSF13B, TNFRSF13C, TNFSF13B
